Paper: PMC7831882 (part 2 of 4)
Gene lists read by software from the paper's tables and supplementary files (Rummagene). Names were converted to human gene symbols, whatever the organism studied; row order is not kept.

Column: Table_4.XLSX-Downregulated_PCGs-gene_short_name
Caption: 192, respectively. In this validation data, we identified 1676 DEGs and 13 dysregulated lncRNAs (**Supplementary Table 4**)  Click here for additional data file
Genes (476): A2M, ABCG1, ACSL1, ADA2, ADAM28, ADAP2, ADCY7, ADPGK, ADRB2, ALDH2, ALOX5, ALOX5AP, ANKRD44, ANXA1, ANXA11, AOAH, AP1B1, APOBEC3C, APOC1, APOE, ARAP1, ARHGAP15, ARHGAP18, ARHGAP24, ARHGAP27, ARHGAP30, ARHGAP4, ARHGAP45, ARHGAP9, ARHGDIB, ARL6IP5, ARPC1B, ARPC3, ARPC5, ARRB2, ARRDC2, ASAH1, ATP6V1B2, AXL, B2M, B3GNT5, B4GALT1, BEST1, BHLHE40, BIN1, BST2, BTG2, BTK, C1QA, C1QB, C1QC, C1orf162, C3, C3AR1, C5AR1, C9orf72, CAP1, CAPG, CAPN3, CAPZA1, CAPZB, CARD9, CASP1, CASP4, CCR1, CD14, CD164, CD302, CD37, CD4, CD44, CD55, CD58, CD68, CD69, CD74, CD83, CD84, CDKN1A, CFD, CH25H, CIB1, CIITA, CLDN11, CLEC2B, CLEC5A, CLEC7A, CLIC1, CMTM6, CMTM7, CNDP1, CNPY3, CORO1A, COTL1, CPM, CPQ, CPVL, CREG1, CREM, CSF1R, CSF2RA, CTSB, CTSC, CTSD, CTSH, CTSS, CXCL16, CXCL8, CXCR4, CYBA, CYBB, CYFIP1, CYRIB, CYTH1, DAB2, DAZAP2, DBNDD2, DDIT4, DEF6, DENND3, DHRS3, DHRS7, DNASE2, DOCK10, DOCK2, DOCK4, DOCK5, DOCK8, DOK3, DPP7, DPYD, DUSP1, DUSP2, ELF1, ELL2, ELMO1, ELOVL1, EMB, ENG, ENPP2, EPB41L2, EPB41L3, ERMN, ETS2, EVI2A, EVI2B, F13A1, FCER1G, FCGBP, FCGR1A, FCGR2A, FCGR2B, FCGRT, FERMT3, FGD2, FGL2, FKBP5, FOSB, FPR3, FRMD4B, FTH1, FTL, FUCA1, FXYD5, FYB1, GAA, GADD45B, GBP2, GCA, GLDN, GLIPR1, GLRX, GLUL, GM2A, GNA13, GPNMB, GPR183, GPR34, GPR65, GPRIN3, GPSM3, GPX1, GRN, GSN, GSTO1, GYPC, HACD4, HAVCR2, HBEGF, HCLS1, HERPUD1, HEXA, HEXB, HLA-A, HLA-B, HLA-C, HLA-DMA, HLA-DMB, HLA-DOA, HLA-DPA1, HLA-DPB1, HLA-DQB1, HLA-DRA, HLA-DRB1, HLA-DRB5, HLA-E, HLA-F, HMOX1, HPS1, HSD17B11, HSPA1A, ICAM1, ID2, IER3, IFI30, IFITM2, IFNGR1, IGSF6, IL10RA, IL13RA1, IL18, IL1B, INPP5D, IRF5, IRF8, ITGAX, ITM2B, JUNB, KCTD12, KLF4, KLF6, KLK6, LAIR1, LAPTM5, LAT2, LCP1, LGALS9, LGMN, LHFPL2, LILRB1, LIMS1, LIPA, LITAF, LMBRD1, LPAR6, LPCAT2, LPXN, LRRC25, LSP1, LST1, LTBR, LTC4S, LY96, LYZ, MAFB, MAG, MAL, MAN2B1, MANBA, MAP3K8, MBNL1, MBP, MEF2A, MEF2C, MERTK, MFSD1, MGAT1, MGAT4A, MGST2, MIS18BP1, MKNK1, MOB1A, MOG, MPEG1, MPP1, MS4A7, MTUS1, MVP, MYH9, MYL12A, MYO1F, NABP1, NAGA, NAMPT, NCF1, NCF2, NCOA4, NFKBIA, NFKBID, NINJ1, NINJ2, NLRP3, NPC2, NPL, NR4A1, NR4A2, NR4A3, OLFML2B, OLFML3, OSTF1, OTULINL, P2RY12, P2RY13, PADI2, PALD1, PDK4, PECAM1, PFKFB3, PFN1, PICALM, PIK3IP1, PILRA, PIP4K2A, PLA2G15, PLAAT3, PLAAT4, PLAU, PLAUR, PLBD1, PLCB2, PLEKHO2, PLIN2, PLP1, PLSCR1, PLXDC2, POLD4, PPP1R14A, PPP1R15A, PPT1, PRDM1, PREX1, PRR13, PSAP, PSMB10, PSME1, PTAFR, PTGDS, PTGER4, PTGS1, PTPN6, PTPRC, PTPRE, PYCARD, RAB20, RAP1A, RASGEF1B, RASSF4, RASSF5, RBM47, REEP4, REL, RGS1, RGS10, RGS19, RGS2, RHBDF2, RHOG, RILPL2, RIN3, RNASE1, RNASET2, RNF13, RNF130, RNF144B, RNF149, RPL21, RPS6, RPS6KA1, S100A11, S100A4, SAMHD1, SASH3, SAT1, SCAMP2, SCIMP, SCIN, SCPEP1, SELENOP, SELPLG, SEMA4D, SERPINA1, SERPINB1, SERPINB9, SERPINF1, SGK1, SH3BGRL, SH3BGRL3, SH3TC1, SHTN1, SIGLEC10, SIGLEC14, SIGLEC8, SIRPA, SKAP2, SLA, SLC11A1, SLC16A3, SLC29A1, SLC2A3, SLC2A5, SLC31A2, SLC7A7, SLC9A9, SMAP2, SNCA, SOAT1, SOD2, SORL1, SP100, SPINT2, SPOCK3, SPP1, SPTLC2, SQOR, SRGN, ST6GAL1, ST8SIA4, STAB1, STAT6, STING1, STK17B, STOM, STXBP2, SUSD6, SYK, SYNGR2, SYTL3, TAGAP, TBXAS1, TCIRG1, TF, TGFBI, THBD, THEMIS2, TLR1, TLR2, TLR4, TLR7, TM6SF1, TMBIM1, TMBIM4, TMC6, TMEM109, TMEM119, TMEM144, TMEM176A, TMEM176B, TMEM63A, TMSB4X, TNFAIP3, TNFRSF14, TNFRSF1B, TNFSF13, TNFSF13B, TPCN1, TPM3, TPP1, TPT1, TREM1, TRIM22, TRIM38, TSC22D3, TSPO, TTYH2, TYMP, UBA7, UCP2, VAMP3, VAMP8, VSIR, WASF2, WIPF1, ZFP36, ZFP36L1, ZFP36L2, ZNF331

Column: Table_2.XLSX-Upregulated_PCGs-Ensembl_ID
Caption: and Methods”. We totally identified 2050 upregulated and 385 downregulated PCGs (Figure 1C and **Supplementary Table 2**)  Click here for additional data file
Genes (2020): AAAS, AAMP, AARS1, AASDHPPT, AASS, ABAT, ABCC3, ABCD3, ABCF2, ABHD11, ABHD4, ABI2, ABITRAM, ABLIM1, ACAA2, ACADM, ACHE, ACOT8, ACP1, ACTL6A, ACTN1, ACTR10, ACTR6, ACYP1, ACYP2, ADAMTS9, ADCYAP1R1, ADD3, ADGRB2, ADGRG1, ADH5, ADM, ADRM1, AEBP1, AGGF1, AGK, AGPAT5, AGT, AGTRAP, AHCYL1, AHCYL2, AIF1L, AIMP1, AIMP2, AK1, AK2, AK3, AK4, AK6, AKAP12, AKAP9, AKIRIN1, AKR7A2, ALDH1L1, ALDH3A2, ALDH7A1, ALDH9A1, ALDOA, ALDOC, ALKBH2, ALKBH4, ANAPC11, ANAPC13, ANAPC5, ANK2, ANKIB1, ANP32E, ANXA1, ANXA2, AP1M1, AP1S1, AP1S2, AP2M1, AP4M1, APBA2, APC, APEX1, APLP1, APOO, APRT, APTX, AQP4, ARC, ARF4, ARF5, ARHGAP1, ARHGEF26, ARL1, ARL13B, ARL2BP, ARL4A, ARL6IP1, ARL6IP6, ARLN, ARMC10, ARMC8, ARNT2, ARPC1A, ARPC5L, ARPP19, ARRDC4, ASAP3, ASCL1, ASNS, ASNSD1, ASPH, ASRGL1, ATF7, ATG12, ATIC, ATN1, ATOX1, ATP1B2, ATP5F1A, ATP5F1B, ATP5F1D, ATP5IF1, ATP5MC1, ATP5MC2, ATP5MC3, ATP5ME, ATP5MF, ATP5MJ, ATP5MK, ATP5PB, ATP5PD, ATP5PF, ATP5PO, ATP6V0E2, ATP6V1D, ATP6V1F, ATP6V1G1, ATPAF1, ATRAID, ATXN10, AURKAIP1, AUTS2, AVIL, AVL9, AZIN1, B3GAT3, B4GAT1, B9D1, BAALC, BABAM1, BAD, BANF1, BAZ1B, BBLN, BBOX1, BBS2, BCAN, BCAP29, BCAS2, BCCIP, BCHE, BCL6, BCL7B, BCS1L, BDH2, BET1, BEX3, BGN, BICD1, BLCAP, BLOC1S1, BLVRA, BLVRB, BMAL1, BMERB1, BNIP3, BNIP3L, BOC, BOD1, BOLA3, BPGM, BRAT1, BRIX1, BRK1, BSCL2, BSG, BTF3, BTF3L4, BTG3, BUD23, BUD31, BZW1, BZW2, C11orf24, C11orf58, C11orf96, C12orf57, C14orf119, C14orf132, C18orf32, C19orf53, C1QBP, C1R, C1RL, C1S, C1orf122, C1orf198, C1orf35, C1orf52, C2orf76, C6orf141, C6orf62, C8orf33, C9orf78, CA2, CACYBP, CADM1, CALD1, CALU, CAMK2D, CAMK2N1, CAMLG, CAMTA1, CANX, CAPN2, CAPRIN1, CAPZA2, CASP2, CAV1, CAVIN1, CBLL1, CBR1, CBS, CBX3, CBX5, CBY1, CCDC107, CCDC124, CCDC14, CCDC167, CCDC25, CCDC59, CCDC85B, CCM2, CCN1, CCN2, CCND2, CCNL2, CCT2, CCT3, CCT4, CCT5, CCT6A, CCT7, CCT8, CCZ1, CD151, CD320, CD44, CD59, CD63, CD9, CDC26, CDC34, CDCA7, CDCA7L, CDH11, CDH2, CDK14, CDK16, CDK2AP1, CDK2AP2, CDK4, CDK5, CDKN2A, CDKN2B, CDKN2C, CDS2, CEBPD, CENPX, CEP15, CERS1, CETN2, CFAP20, CFAP298, CFAP36, CFAP68, CFL2, CGGBP1, CHCHD2, CHCHD3, CHI3L1, CHID1, CHL1, CHLSN, CHMP2A, CHMP5, CHN1, CHPF, CHPT1, CHST12, CHST2, CHTOP, CHURC1, CIAO1, CIAO2B, CIAPIN1, CIBAR1, CISD1, CKB, CKS1B, CKS2, CLDN12, CLDND1, CLIC4, CLIP2, CLIP3, CLNS1A, CLTB, CLU, CMC2, CMSS1, CNBP, CNIH4, CNN3, CNOT12, CNOT2, CNOT7, CNPY2, CNTNAP3B, COA1, COA3, COA4, COA5, COA6, COA8, COG4, COG5, COL1A2, COL4A2, COMMD2, COMMD4, COPB2, COPE, COPRS, COPS3, COPS4, COPS5, COPS6, COPS7A, COPS8, COPS9, COPZ1, COQ10B, COQ4, COQ9, CORO2B, COX16, COX20, COX5A, COX5B, COX6A1, COX6B1, COX6C, COX7A2, COX7B, COX7C, COX8A, COXFA4, CPE, CPNE3, CPSF4, CPT1C, CRAT, CRBN, CREB3, CREB5, CRIP2, CRISPLD1, CRLS1, CRMP1, CROT, CRY1, CRYAB, CRYZ, CRYZL1, CS, CSF1, CSNK2A1, CSRP2, CSTF3, CSTPP1, CTDSP2, CTNNA2, CTNNAL1, CTNND1, CTNND2, CTTN, CUEDC2, CUL1, CUTA, CWC15, CWC27, CXCL14, CXXC5, CYB5A, CYB5B, CYC1, CYCS, CYP51A1, CYREN, CYSTM1, CZIB, DAD1, DAG1, DALRD3, DAP3, DARS1, DBI, DBN1, DBNDD1, DCAF13, DCAKD, DCBLD2, DCLK2, DCTN2, DCTN3, DCTN6, DCTPP1, DCUN1D5, DDAH1, DDOST, DDRGK1, DDT, DDX1, DDX18, DDX23, DDX47, DDX56, DECR1, DEGS1, DENND2A, DENND2B, DENR, DEPP1, DERA, DFFA, DGUOK, DHPS, DHRSX, DIABLO, DIMT1, DKK3, DLC1, DLD, DLGAP4, DMAC1, DMAP1, DMD, DMTF1, DNAJA1, DNAJA3, DNAJB1, DNAJB6, DNAJB9, DNAJC19, DNAJC2, DNAJC8, DNALI1, DNPH1, DNTTIP1, DOCK7, DOK5, DPCD, DPF2, DPH7, DPM1, DPM2, DPM3, DPP6, DPY19L1, DPY30, DPYSL2, DPYSL3, DRAP1, DRC9, DROSHA, DST, DSTN, DTNA, DTYMK, DUSP12, DUT, DYNC1LI2, DYNC2I1, DYNC2I2, DYNLL1, DYNLRB1, DYNLT1, DYNLT2B, EBNA1BP2, ECE1, ECH1, ECHDC1, ECI1, ECI2, EDF1, EEF1AKMT1, EEF1E1, EEF2KMT, EFEMP1, EFEMP2, EFHC1, EFNA1, EFTUD2, EGFR, EGR1, EHBP1, EHD2, EI24, EID1, EIF1AX, EIF1B, EIF2AK1, EIF2B1, EIF2S1, EIF3B, EIF3G, EIF3I, EIF3M, EIF4A2, EIF4E2, EIF4G1, EIF4H, EIF5A, ELN, ELOB, ELOF1, ELOVL2, EMC2, EMC3, EMC4, EMC6, EMC7, EMC8, EMP1, EMP3, ENAH, ENO1, ENO2, ENOPH1, ENY2, EPAS1, EPCIP, EPDR1, EPRS1, ERAL1, ERG28, ERGIC2, ERGIC3, ERH, ERI3, ERLEC1, ERV3-1, ESD, ETFB, ETFRF1, ETV1, EXOC4, EXOSC8, EXTL2, F2R, F3, FAAP20, FABP5, FABP7, FADS2, FAHD2A, FAHD2B, FAM107A, FAM120B, FAM162A, FAM171B, FAM174A, FAM174C, FAM20C, FAM220A, FAM221A, FAM229B, FAM234A, FAM32A, FAM3C, FARSB, FASTK, FASTKD4, FBXO21, FBXO32, FDPS, FDX2, FERMT2, FEZ1, FGF1, FHL1, FIBIN, FIBP, FIGN, FIS1, FJX1, FKBP1A, FKBP2, FKBP3, FKBP9, FLAD1, FLNA, FLYWCH2, FMC1, FMC1-LUC7L2, FNTA, FOXG1, FSCN3, FSTL1, FUNDC2, FXYD6, FXYD6-FXYD2, FYN, FZD3, G3BP1, G6PC3, GABARAPL2, GADD45A, GADD45GIP1, GALK1, GALNT11, GAMT, GANAB, GAP43, GAPDH, GARS1, GART, GATAD1, GATD3, GATM, GBP1, GCSH, GDI1, GDPD2, GEM, GET1, GET3, GET4, GFAP, GFPT2, GGCT, GGH, GJA1, GLIS3, GLO1, GLT8D1, GMNN, GNA12, GNAI3, GNB2, GNG11, GNG12, GNG5, GNL3, GNPAT, GNPTG, GOLGA7, GOLIM4, GOLM1, GOLM2, GOLPH3, GON4L, GPHRA, GPI, GPM6A, GPM6B, GPN1, GPR137, GPR37, GPR37L1, GPR39, GPR75, GPRC5B, GPT2, GRAMD2B, GRHPR, GRSF1, GSTA4, GSTK1, GSTM3, GSTM4, GSTP1, GTF2A2, GTF2H2, GTF2H2C, GTF2IRD2, GTF2IRD2B, GTF3C6, GUK1, H1-2, H2AC6, H2AX, H2AZ1, H2AZ2, H2BC12, HACD3, HADHB, HAT1, HAX1, HBP1, HBS1L, HDAC3, HDDC2, HDGF, HDHD2, HEPACAM, HERC3, HES1, HES6, HEY1, HIBADH, HIGD1A, HIKESHI, HILPDA, HINT1, HINT2, HLTF, HMGB2, HMGN1, HMGN2, HMGN3, HMGN4, HMOX2, HNRNPC, HNRNPR, HOOK2, HOPX, HP1BP3, HPF1, HSBP1, HSD17B10, HSDL2, HSP90B1, HSPA2, HSPA5, HSPA8, HSPA9, HSPB1, HSPB6, HSPBP1, HSPD1, HSPE1, HSPE1-MOB4, HTATSF1, HTRA2, HYCC1, IARS1, ID1, ID3, ID4, IDH3B, IFI27L1, IFI27L2, IFI44L, IFI6, IFRD1, IFRD2, IFT22, IFT38, IFT43, IFT52, IFT57, IFT81, IGDCC4, IGFBP2, IGFBP5, IGFBP7, IK, ILF2, ILK, IMMP1L, IMMP2L, IMP4, IMPA1, IMPDH2, INAFM1, ING3, INTS10, IP6K2, IPO9, IQCE, IQCK, ISCA2, ITFG1, ITGA7, ITGB1BP1, ITGB3BP, ITGB4, ITGB8, ITM2C, ITPA, ITPRID2, JAGN1, JAKMIP2, JAM2, JAM3, JMJD8, JTB, JUN, KARS1, KAT7, KBTBD2, KCTD13, KCTD3, KDELR2, KEAP1, KGD4, KIAA1191, KIAA1958, KIF1B, KIF21A, KIF22, KIF9, KIFAP3, KLC1, KLF10, KLF9, KLHL7, KNOP1, KRIT1, KRT10, KRTCAP2, KXD1, L3HYPDH, LAGE3, LAMA5, LAMB2, LAMC1, LAMTOR1, LAMTOR2, LAMTOR3, LAMTOR4, LAMTOR5, LANCL2, LAPTM4A, LAPTM4B, LARS1, LBHD1, LDHA, LDHB, LDOC1, LGALS1, LGALS3, LGALS3BP, LHFPL6, LIFR, LIMA1, LIMCH1, LLPH, LMAN2, LMBR1, LMNA, LMO3, LMO4, LRATD1, LRIG1, LRRC14, LRRC23, LRRC8A, LRRCC1, LRRN3, LRWD1, LSAMP, LSM1, LSM10, LSM3, LSM4, LSM5, LSM6, LSM7, LSM8, LTAP1, LTBP1, LTBP3, LUC7L, LUC7L2, LUC7L3, LYPD1, LYPLA1, LYPLAL1, LYRM1, LYRM2, MAD2L2, MAGED1, MAGED2, MAGED4B, MAGEF1, MAGI2, MALSU1, MANBAL, MAOB, MAP1A, MAP1B, MAP1LC3A, MAP1LC3B, MAP2, MAP2K2, MAP3K13, MAP4, MAP9, MAPK10, MAPK1IP1L, MAPK4, MAPT, MARCKSL1, MARS1, MASP1, MATR3, MBOAT2, MCC, MCM4, MCM7, MCRS1, MDH1, MDH2, MDK, MEA1, MEAF6, MED10, MED19, MED8, MEIS2, METAP2, METRN, METTL1, METTL23, METTL26, METTL2B, METTL3, METTL5, METTL9, MFF, MGP, MGST1, MGST3, MICOS10, MICOS13, MICU2, MIEN1, MIF, MKLN1, MKRN1, MLC1, MLF1, MLF2, MLLT11, MLST8, MMADHC, MNS1, MOCS2, MORF4L2, MORN2, MOSPD3, MOXD1, MPC1, MPG, MPLKIP, MPV17, MRFAP1, MRFAP1L1, MRM2, MRPL11, MRPL13, MRPL15, MRPL16, MRPL17, MRPL18, MRPL19, MRPL20, MRPL21, MRPL22, MRPL23, MRPL24, MRPL27, MRPL28, MRPL3, MRPL32, MRPL33, MRPL36, MRPL37, MRPL39, MRPL4, MRPL42, MRPL43, MRPL47, MRPL50, MRPL51, MRPL52, MRPL53, MRPL55, MRPL57, MRPL9, MRPS10, MRPS11, MRPS12, MRPS14, MRPS15, MRPS18A, MRPS18C, MRPS2, MRPS23, MRPS24, MRPS25, MRPS26, MRPS28, MRPS30, MRPS33, MRPS34, MRPS35, MRPS6, MRPS7, MRTFB, MRTO4, MSANTD3, MSANTD4, MSI2, MSMO1, MSTO1, MT1E, MT1M, MT1X, MT2A, MT3, MTCH2, MTFR1L, MTHFD1, MTPN, MTRFR, MTSS2, MXD3, MYBPC1, MYC, MYEF2, MYL6B, MYO10, MZT2A, MZT2B, NAA10, NAA38, NABP2, NACA, NACAD, NADK2, NAE1, NAMPT, NAP1L4, NAPA, NARS1, NASP, NAT14, NAV2, NAXE, NCALD, NCAN, NCBP1, NCBP2, NCKAP1, NCSTN, NDFIP1, NDP, NDRG2, NDUFA1, NDUFA11, NDUFA12, NDUFA13, NDUFA2, NDUFA3, NDUFA5, NDUFA6, NDUFA8, NDUFA9, NDUFAB1, NDUFAF1, NDUFAF3, NDUFAF8, NDUFB1, NDUFB10, NDUFB11, NDUFB2, NDUFB3, NDUFB4, NDUFB5, NDUFB6, NDUFB7, NDUFB9, NDUFC1, NDUFC2, NDUFS2, NDUFS3, NDUFS4, NDUFS5, NDUFS6, NDUFS7, NDUFS8, NDUFV1, NDUFV2, NEDD8, NEDD8-MDP1, NEK6, NELFCD, NENF, NES, NFIA, NFIB, NFIX, NGDN, NGRN, NHP2, NIFK, NIPSNAP2, NLRP1, NMB, NMD3, NME1, NME2, NME3, NME4, NMRAL1, NNAT, NNMT, NOB1, NOL3, NOL7, NONO, NOP16, NOP56, NOP58, NOVA1, NPAS3, NPDC1, NPM1, NR2E1, NR2F1, NR2F2, NRCAM, NREP, NRSN2, NSFL1C, NSL1, NSMCE1, NSMF, NSUN5, NT5C3A, NTMT1, NTPCR, NTRK2, NUB1, NUBP2, NUCB2, NUDC, NUDCD2, NUDCD3, NUDT1, NUDT16L1, NUDT21, NUDT4, NUMBL, NUP107, NUP205, NUP42, NUPR1, NUTF2, NXT1, OAZ2, OBSL1, OCIAD1, OCIAD2, ODC1, OFD1, OGDH, OLA1, OLFM2, ORC5, OSBPL6, OSMR, OST4, P4HTM, PA2G4, PAFAH1B3, PAICS, PAIP1, PAIP2, PALLD, PALS2, PAM, PAM16, PAQR4, PARP1, PARP6, PAX6, PAXBP1, PAXX, PBX1, PBXIP1, PCBP4, PCCB, PCDH17, PCID2, PCMT1, PCNA, PCNP, PCOLCE, PCSK1N, PDAP1, PDCD5, PDCD6, PDE6D, PDHB, PDIA3, PDIA4, PDIA6, PDLIM1, PDLIM3, PDLIM4, PDLIM5, PDPN, PDZD11, PEA15, PEBP1, PEF1, PEG10, PEMT, PET100, PEX10, PEX2, PFDN2, PFKM, PFN2, PGAM1, PGAM2, PGK1, PGLS, PGM1, PGM2L1, PGRMC1, PHAX, PHB1, PHB2, PHC3, PHF14, PHGDH, PHLDA3, PHPT1, PHYHIPL, PIAS2, PIGT, PIN1, PINK1, PIP4P2, PIPOX, PITHD1, PJA2, PKIA, PKIG, PKM, PKMYT1, PLAAT4, PLCE1, PLCG1, PLEKHB1, PLEKHJ1, PLGRKT, PLOD2, PLOD3, PLP2, PLPP3, PLRG1, PLS3, PMF1, PMP2, PMP22, PMPCA, PMPCB, PMS2, PMVK, PNKD, PNMA1, PNMA2, PNPLA8, POLD2, POLDIP2, POLE3, POLE4, POLR2E, POLR2F, POLR2G, POLR2H, POLR2I, POLR2J, POLR2K, POLR2L, POLR2M, POM121, POMGNT1, POMGNT2, POMZP3, PON2, POP4, POP5, POP7, POR, POT1, POU3F2, PPA2, PPIA, PPIB, PPIE, PPIL1, PPM1G, PPME1, PPP1CB, PPP1R12A, PPP1R14B, PPP1R16A, PPP1R35, PPP2CA, PPP2CB, PPP2R1A, PPP2R2B, PPP4C, PRAF2, PRCC, PRCP, PRDX1, PRDX2, PRDX3, PRDX4, PRDX5, PRDX6, PRELID1, PRELID3B, PRKDC, PRKRA, PRKRIP1, PRMT1, PRMT2, PRMT5, PROS1, PRPF3, PRR4, PRRT2, PRRX1, PRUNE2, PRXL2A, PSAT1, PSD2, PSENEN, PSIP1, PSMA1, PSMA3, PSMA4, PSMA5, PSMA7, PSMB1, PSMB2, PSMB4, PSMB5, PSMB6, PSMB7, PSMC2, PSMC3, PSMC4, PSMC5, PSMD1, PSMD10, PSMD11, PSMD13, PSMD14, PSMD2, PSMD4, PSMD6, PSMD7, PSMD8, PSMD9, PSME2, PSME3, PSME3IP1, PSMF1, PSMG2, PSMG3, PSPH, PSRC1, PTCD1, PTGES3, PTK2, PTMS, PTN, PTOV1, PTPMT1, PTPN12, PTPRA, PTPRF, PTPRZ1, PTS, PTTG1, PTTG1IP, PUF60, PWP1, PXMP2, PXYLP1, PYCR2, PYGO2, PYURF, QTRT1, R3HCC1, RAB11B, RAB13, RAB2A, RAB34, RAB3GAP2, RAB3IP, RAB4A, RAB5A, RAB5IF, RAB6A, RAB7A, RAB9A, RABAC1, RABEPK, RAD23A, RAE1, RALA, RALBP1, RAMP1, RAN, RANBP1, RARRES2, RASD1, RBBP4, RBBP7, RBBP8, RBIS, RBM28, RBM34, RBM4, RBMX, RBP1, RCAN1, RCN1, RCN2, RDH5, RDX, REEP5, REPIN1, REPS1, RER1, REXO2, RFC2, RFC4, RFK, RFX3, RFX4, RFXANK, RGMA, RGMB, RHBDD2, RHEB, RHOBTB3, RHOC, RHOJ, RIDA, RIMKLB, RIMOC1, RMDN3, RMND5B, RND2, RND3, RNF138, RNF180, RNF181, RNF187, RNF19A, RNF24, RNPS1, RO60, ROBO3, ROM1, ROMO1, RORA, RP9, RPA2, RPA3, RPAIN, RPL22L1, RPL26L1, RPL35A, RPL36, RPL7L1, RPN2, RPRD1A, RPS15, RPS19BP1, RPS27L, RPS5, RRAGA, RRM1, RSF1, RSL1D1, RSL24D1, RSRC2, RSRP1, RTF1, RTF2, RTL8A, RTL8B, RTL8C, RTN3, RTRAF, RUVBL1, RUVBL2, RXYLT1, S100A10, S100A13, S100A16, S100A6, S100B, S1PR1, SAE1, SALL1, SALL2, SAP18, SAR1B, SARAF, SARNP, SARS1, SAT2, SBDS, SCAND1, SCARA3, SCCPDH, SCD5, SCG2, SCG5, SCOC, SCP2, SCRG1, SCRN1, SDC3, SDHAF3, SDHB, SDHD, SDR39U1, SEC11C, SEC13, SEC22C, SEC61A1, SEC61B, SEC61G, SEC62, SELENOF, SELENOH, SELENOK, SELENOP, SELENOT, SELENOW, SEM1, SEMA6A, SEMA6D, SEPTIN11, SEPTIN2, SEPTIN7, SEPTIN8, SERBP1, SERF1B, SERPINE2, SERPING1, SERPINH1, SF3B2, SF3B3, SF3B4, SF3B5, SF3B6, SFRP4, SFXN1, SFXN5, SGCB, SGCE, SH3BGR, SHARPIN, SHC1, SHISA4, SHISA5, SHMT2, SIGMAR1, SIKE1, SIVA1, SKA2, SKIC8, SKP1, SLC16A1, SLC18B1, SLC1A2, SLC1A3, SLC20A2, SLC22A17, SLC25A18, SLC25A3, SLC25A4, SLC2A1, SLC35A4, SLC35B1, SLC37A3, SLC39A1, SLC39A14, SLC39A3, SLC3A2, SLC44A2, SLC4A2, SLC6A9, SMAD1, SMAD5, SMARCA1, SMARCD1, SMARCD3, SMC3, SMC5, SMIM11, SMIM19, SMIM20, SMIM29, SMIM7, SMN2, SMOX, SMPD4, SMYD2, SNAP47, SNAPC5, SNAPIN, SND1, SNRNP200, SNRNP25, SNRNP27, SNRNP40, SNRPA1, SNRPB, SNRPC, SNRPD1, SNRPD2, SNRPD3, SNRPE, SNRPF, SNRPG, SNRPN, SNTA1, SNU13, SNX10, SNX3, SOD1, SORBS1, SOX2, SOX4, SOX9, SPACDR, SPAG16, SPARC, SPARCL1, SPATS2L, SPCS1, SPCS2, SPDYE3, SPEG, SPIN1, SPRED2, SPRY2, SPTAN1, SPTBN1, SQSTM1, SREK1, SRI, SRM, SRP14, SRP19, SRP9, SRPK2, SRPRB, SRR, SRRT, SRSF1, SRSF11, SRSF9, SS18, SSB, SSBP1, SSBP2, SSBP4, SSNA1, SSR2, SSR3, SSR4, SSU72, ST7, STARD3NL, STARD7, STAT1, STIP1, STK25, STMN1, STMP1, STOML2, STRADB, STRAP, STT3A, STUB1, STYXL1, SUB1, SUMF2, SUMO1, SUMO2, SUN1, SUPT16H, SWI5, SYBU, SYNC, SYPL1, SYT11, SYVN1, TADA1, TADA3, TAF12, TAF13, TAF6, TAF7, TAGLN, TAGLN2, TANK, TARDBP, TARS1, TATDN1, TAX1BP1, TBCA, TBCB, TBL2, TCAF1, TCEA1, TCEA2, TCEAL2, TCEAL4, TCEAL9, TCF4, TCP1, TCTA, TCTN1, TEAD1, TECR, TERF2IP, TEX264, TFG, TFPI, TGFB1I1, TGFB2, THAP5, THBS2, THBS3, THRA, THUMPD3, THYN1, TIA1, TIMM13, TIMM17A, TIMM21, TIMM44, TIMM50, TIMM8B, TIMMDC1, TIMP1, TIPARP, TJP1, TJP2, TLE1, TLE5, TLK1, TM2D1, TM4SF1, TM9SF1, TMA7, TMBIM6, TMCO1, TMED10, TMED2, TMED4, TMEM106B, TMEM106C, TMEM11, TMEM126A, TMEM126B, TMEM128, TMEM132A, TMEM147, TMEM14A, TMEM14B, TMEM14C, TMEM158, TMEM167A, TMEM179B, TMEM183A, TMEM203, TMEM205, TMEM208, TMEM209, TMEM218, TMEM222, TMEM223, TMEM229A, TMEM230, TMEM231, TMEM237, TMEM248, TMEM255A, TMEM258, TMEM263, TMEM50B, TMEM54, TMEM59, TMEM59L, TMEM60, TMEM67, TMEM69, TMEM87A, TMEM9, TMEM9B, TMT1B, TMUB1, TMX1, TMX2, TMX4, TNC, TNFRSF12A, TNFRSF19, TNFRSF1A, TNPO3, TNS1, TOMM5, TOMM7, TOR1A, TPGS2, TPI1, TPPP3, TPR, TPRKB, TPST1, TRAP1, TRAPPC2L, TRAPPC5, TRIAP1, TRIB2, TRIM24, TRIM47, TRIM69, TRIM9, TRIP6, TRIR, TRMT10C, TRMT112, TRO, TRPT1, TRUB2, TSC22D1, TSC22D4, TSEN15, TSEN34, TSFM, TSG101, TSLIG1, TSN, TSPAN13, TSPAN3, TSPAN31, TSPAN6, TSPAN7, TSPYL4, TSR3, TSTD1, TTC1, TTC3, TTYH1, TUBA1A, TUBA1B, TUBA1C, TUBB2A, TUBB2B, TUBB4B, TUBB6, TUBG1, TUBG2, TUFM, TUSC1, TWF1, TXN, TXN2, TXNDC12, TXNDC17, TXNL1, TXNL4A, TYMS, TYW1, U2SURP, UAP1, UBA3, UBB, UBE2D4, UBE2E3, UBE2G2, UBE2H, UBE2J2, UBE2L6, UBE2M, UBE2N, UBE2S, UBL4A, UBL5, UBR7, UBXN4, UCHL1, UCHL5, UFC1, UNC50, UNG, UPF3A, UQCC2, UQCC4, UQCC5, UQCR10, UQCRC1, UQCRH, UQCRQ, URGCP-MRPS24, UROD, USP1, USP14, UTP11, VAPA, VAT1, VBP1, VCAN, VDAC1, VDAC3, VEZF1, VGLL4, VIM, VOPP1, VPS25, VPS29, VPS41, VPS45, VPS4A, VPS72, VTA1, WASF3, WASHC3, WASL, WDR12, WDR13, WDR41, WDR45, WDR54, WDR83OS, WEE1, WLS, WSB2, WTAP, WWTR1, XPO1, XPOT, XPR1, XRCC5, YAE1, YAF2, YARS1, YBEY, YIF1A, YIPF3, YJEFN3, YKT6, YTHDF2, YWHAE, YWHAQ, YWHAZ, ZBED11, ZBTB20, ZC3H15, ZC3HC1, ZCCHC17, ZCRB1, ZDHHC4, ZDHHC9, ZEB1, ZFAND2A, ZFAND5, ZFAND6, ZFP36L1, ZFPL1, ZFR, ZFTRAF1, ZFYVE21, ZHX3, ZKSCAN1, ZNF138, ZNF226, ZNF24, ZNF3, ZNF302, ZNF462, ZNF521, ZNF532, ZNF664, ZNF677, ZNF680, ZNF706, ZNF875, ZNF880, ZNHIT1, ZRANB2, ZSCAN18
